Paper: PMC12231756
Gene lists read by software from the paper's tables and supplementary files (Rummagene). Names were converted to human gene symbols, whatever the organism studied; row order is not kept.

Column: 12967_2025_Article_6531.nxml-Table_1-Gene
Genes (6): PARP9, IRF1, TRIM22, STAT1, GBP5, OAS2

Column: 12967_2025_Article_6531.nxml-Table_2-Key_TF
Genes (6): RELA, STAT2, CIITA, STAT3, TP53, CREBBP
